Paper: PMC10626280
Gene lists read by software from the paper's tables and supplementary files (Rummagene). Names were converted to human gene symbols, whatever the organism studied; row order is not kept.

Column: FEB4-13-2061-s001.xlsx-genes-HPA-EP
Caption: 1006 ScRNA‐DEGs‐genes and 3685 genes from UniProt using a Venn diagram (Fig. 4A, Data **S1**)  Data S1. Two gene lists encoding extracellular proteins and a gene list of scRNA‐DEGs and IMC data  Click here for additional data file
Genes (1741): A1BG A2M A2ML1 AADACL2 ABHD15 ABI3BP ABO ACAN ACE ACE2 ACP3 ACP7 ACR ACRBP ACRV1 ADA2 ADAM12 ADAM23 ADAM28 ADAM9 ADAMDEC1 ADAMTS1 ADAMTS10 ADAMTS12 ADAMTS13 ADAMTS14 ADAMTS15 ADAMTS16 ADAMTS17 ADAMTS18 ADAMTS19 ADAMTS2 ADAMTS20 ADAMTS3 ADAMTS4 ADAMTS5 ADAMTS6 ADAMTS7 ADAMTS8 ADAMTS9 ADAMTSL1 ADAMTSL2 ADAMTSL3 ADAMTSL4 ADAMTSL5 ADCK1 ADCYAP1 ADGRB1 ADGRE3 ADGRE5 ADGRF1 ADGRG1 ADIPOQ ADM ADM2 ADM5 AEBP1 AFM AFP AGER AGGF1 AGRN AGRP AGT AHSG AIMP1 AKR1B10 ALB ALCAM ALKAL1 ALKAL2 AMBN AMBP AMELX AMELY AMH AMN AMTN AMY1A AMY1B AMY1C AMY2A AMY2B ANG ANGPT1 ANGPT2 ANGPT4 ANGPTL1 ANGPTL2 ANGPTL3 ANGPTL4 ANGPTL5 ANGPTL6 ANGPTL7 ANGPTL8 ANKDD1A ANOS1 ANXA1 ANXA2 AOAH AOC1 AOC3 APCS APELA APLN APOA1 APOA2 APOA4 APOA5 APOB APOC1 APOC2 APOC3 APOC4 APOD APOE APOF APOH APOL1 APOL4 APOM APOO APP ARSF ARSI ARSJ ARSK ART4 ART5 ARTN ASGR1 ASIP ASPN ATRN AVP AZGP1 AZU1 B2M B3GAT1 BCAN BCHE BDNF BGLAP BGN BLTP2 BMP1 BMP10 BMP15 BMP2 BMP3 BMP4 BMP5 BMP6 BMP7 BMP8A BMP8B BMPER BPI BPIFA1 BPIFA2 BPIFA3 BPIFB1 BPIFB2 BPIFB3 BPIFB4 BPIFB6 BPIFC BRINP2 BRINP3 BSPH1 BTBD17 BTC BTD C10orf95 C14orf93 C15orf61 C16orf89 C17orf67 C18orf54 C1QA C1QB C1QBP C1QC C1QL1 C1QL2 C1QL3 C1QL4 C1QTNF1 C1QTNF12 C1QTNF2 C1QTNF3 C1QTNF4 C1QTNF5 C1QTNF6 C1QTNF7 C1QTNF8 C1QTNF9 C1QTNF9B C1RL C1S C1orf54 C1orf56 C2 C22orf15 C2orf66 C2orf69 C3 C4A C4B C4BPA C4BPB C5 C5orf46 C6 C6orf120 C6orf15 C6orf58 C7 C8A C8B C8G C9 CA10 CA11 CA6 CALCA CALCB CAMP CARTPT CATSPERG CBLIF CBLN1 CBLN2 CBLN3 CBLN4 CCBE1 CCDC126 CCDC134 CCDC3 CCDC70 CCDC80 CCER2 CCK CCL1 CCL11 CCL13 CCL14 CCL15 CCL16 CCL17 CCL18 CCL19 CCL2 CCL20 CCL21 CCL22 CCL23 CCL24 CCL25 CCL26 CCL27 CCL28 CCL3 CCL3L3 CCL4 CCL4L2 CCL5 CCL7 CCL8 CCN1 CCN2 CCN3 CCN4 CCN5 CCN6 CD14 CD160 CD163 CD40 CD40LG CD44 CD55 CD5L CD6 CDCP2 CDNF CDSN CEACAM16 CEL CELA1 CELA2A CELA2B CELA3A CELA3B CEMIP CER1 CES4A CES5A CETP CFB CFC1 CFC1B CFD CFH CFHR1 CFHR2 CFHR3 CFHR4 CFHR5 CFI CFP CGA CGB1 CGB2 CGB3 CGB5 CGB7 CGB8 CGREF1 CHAD CHADL CHI3L1 CHI3L2 CHIT1 CHL1 CHRD CHRDL1 CHRDL2 CHSY1 CILP CILP2 CKLF CLCA1 CLCF1 CLEC11A CLEC18A CLEC18B CLEC18C CLEC19A CLEC3A CLEC3B CLPS CLPSL1 CLPSL2 CLU CLUL1 CMA1 CNBD1 CNDP1 CNMD CNTN2 COCH COL10A1 COL11A1 COL11A2 COL12A1 COL14A1 COL15A1 COL16A1 COL17A1 COL18A1 COL19A1 COL1A1 COL1A2 COL20A1 COL21A1 COL22A1 COL24A1 COL26A1 COL27A1 COL28A1 COL2A1 COL3A1 COL4A1 COL4A2 COL4A3 COL4A4 COL4A5 COL4A6 COL5A1 COL5A2 COL5A3 COL6A1 COL6A2 COL6A3 COL6A5 COL6A6 COL7A1 COL8A1 COL8A2 COL9A1 COL9A2 COL9A3 COLEC10 COLEC11 COLQ COMP COPA CORT CP CPA1 CPA2 CPA3 CPA4 CPA5 CPA6 CPAMD8 CPB1 CPB2 CPN1 CPN2 CPQ CPXM1 CPXM2 CPZ CR1L CRB1 CREG1 CREG2 CRH CRHBP CRHR2 CRIPTO CRISP1 CRISP2 CRISP3 CRISPLD1 CRISPLD2 CRLF1 CRP CRTAC1 CRTAP CSF1 CSF2 CSF2RA CSF3 CSH1 CSH2 CSHL1 CSN1S1 CSN2 CSN3 CST1 CST11 CST2 CST3 CST4 CST5 CST6 CST7 CST8 CST9 CST9L CSTL1 CT55 CTF1 CTHRC1 CTRB1 CTRB2 CTRC CTRL CTSB CTSD CUTA CX3CL1 CXADR CXCL1 CXCL10 CXCL11 CXCL12 CXCL13 CXCL14 CXCL16 CXCL17 CXCL2 CXCL3 CXCL5 CXCL6 CXCL8 CXCL9 CYB5D2 CYTL1 DAND5 DCD DCN DEFA1 DEFA1B DEFA3 DEFA4 DEFA5 DEFA6 DEFB1 DEFB103A DEFB103B DEFB104A DEFB104B DEFB105A DEFB105B DEFB106A DEFB106B DEFB107A DEFB107B DEFB108B DEFB110 DEFB113 DEFB114 DEFB115 DEFB116 DEFB118 DEFB119 DEFB121 DEFB123 DEFB124 DEFB125 DEFB126 DEFB127 DEFB128 DEFB129 DEFB130A DEFB130B DEFB131A DEFB131B DEFB132 DEFB134 DEFB135 DEFB136 DEFB4A DEFB4B DHH DHRS11 DHRS13 DHRS4L2 DHRS7C DHRSX DIPK2A DIPK2B DKK1 DKK2 DKK3 DKK4 DKKL1 DMBT1 DMKN DMP1 DNASE1 DNASE1L2 DNASE1L3 DPP4 DPP7 DPT DRAXIN DSPP EBI3 ECM1 ECM2 ECRG4 EDA EDDM13 EDDM3A EDDM3B EDIL3 EDN1 EDN2 EDN3 EFEMP1 EFEMP2 EFNA1 EFNA4 EGFL6 EGFL7 EGFL8 EGFLAM EGFR ELANE ELN ELSPBP1 EMC10 EMID1 EMILIN1 EMILIN2 EMILIN3 ENAM ENDOD1 ENDOU ENHO ENPP1 ENPP2 ENPP3 ENTPD5 ENTPD6 EPCIP EPDR1 EPGN EPO EPPIN EPPIN-WFDC6 EPYC EQTN ERAP1 ERAP2 ERBB3 EREG ERFE ERVH48-1 ERVMER34-1 ESM1 EYS F10 F11 F12 F13A1 F13B F2 F3 F5 F7 F8 F9 FAM177A1 FAM180A FAM180B FAM20A FAM20C FAM24A FAM3A FAM3B FAM3C FAM3D FAP FAS FASLG FBLN1 FBLN2 FBLN5 FBLN7 FBN1 FBN2 FBN3 FCER2 FCGBP FCGR3A FCGR3B FCMR FCN1 FCN2 FCN3 FCRL5 FDCSP FETUB FGA FGB FGF1 FGF10 FGF16 FGF17 FGF18 FGF19 FGF2 FGF20 FGF21 FGF22 FGF23 FGF3 FGF4 FGF5 FGF6 FGF7 FGF8 FGF9 FGFBP1 FGFBP2 FGFBP3 FGFR2 FGFR3 FGG FGL1 FGL2 FKRP FLT1 FLT3LG FLT4 FMOD FN1 FNDC1 FNDC7 FOLR1 FOLR2 FOLR3 FREM1 FREM3 FREY1 FRZB FSHB FST FSTL1 FSTL3 FSTL4 FSTL5 FTCDNL1 FUCA2 FUT6 GAL GALP GAS6 GASK1A GAST GATD1 GC GCG GDF1 GDF10 GDF11 GDF15 GDF2 GDF3 GDF5 GDF6 GDF7 GDF9 GDNF GFER GFOD1 GFOD2 GH1 GH2 GHR GHRH GHRL GIP GKN1 GKN2 GLB1L GLB1L2 GLDN GLIPR1L1 GLT1D1 GLTPD2 GNLY GNRH1 GNRH2 GP2 GPHA2 GPHB5 GPI GPLD1 GPR15LG GPX3 GPX5 GPX6 GPX7 GREM1 GREM2 GRN GRP GSN GUCA2A GUCA2B GZMA GZMB GZMH GZMK GZMM HABP2 HAMP HAPLN1 HAPLN2 HAPLN3 HAPLN4 HBEGF HCRT HDGF HGF HGFAC HHIP HHIPL1 HHIPL2 HHLA1 HLA-E HLA-G HMCN1 HMCN2 HMGB1 HMGB2 HMSD HP HPR HPSE HPSE2 HPX HRG HSD11B1L HSPG2 HTN1 HTN3 HTRA1 HTRA3 HTRA4 HYAL1 HYAL3 IAPP IBSP IDE IFI35 IFNA1 IFNA10 IFNA13 IFNA14 IFNA16 IFNA17 IFNA2 IFNA21 IFNA4 IFNA5 IFNA6 IFNA7 IFNA8 IFNAR2 IFNB1 IFNE IFNG IFNK IFNL1 IFNL2 IFNL3 IFNW1 IGF1 IGF2 IGFALS IGFBP1 IGFBP2 IGFBP3 IGFBP4 IGFBP5 IGFBP6 IGFBP7 IGFBPL1 IGFL1 IGFL2 IGFL3 IGFL4 IGIP IGLL1 IGLL5 IGLON5 IGSF10 IHH IL10 IL11 IL11RA IL12A IL12B IL13 IL15 IL15RA IL16 IL17A IL17B IL17C IL17D IL17F IL17RA IL18 IL18BP IL19 IL1A IL1B IL1R1 IL1R2 IL1RAP IL1RN IL2 IL20 IL21 IL22 IL22RA2 IL23A IL24 IL25 IL26 IL27 IL3 IL31 IL32 IL33 IL33R IL34 IL36A IL36B IL36G IL36RN IL37 IL38 IL4 IL40 IL4I1 IL4R IL5 IL6 IL6R IL6ST IL7 IL9 IMPG1 IMPG2 INHA INHBA INHBB INHBC INHBE INS INS-IGF2 INSL3 INSL4 INSL5 INSL6 ISG15 ISLR ISM1 ISM2 ITGBL1 ITIH1 ITIH2 ITIH3 ITIH4 ITIH5 ITIH6 ITLN1 ITLN2 ITM2B IZUMO4 JAM3 JCHAIN KAZALD1 KCP KERA KIAA0319 KISS1 KL KLK1 KLK10 KLK11 KLK12 KLK13 KLK14 KLK15 KLK2 KLK3 KLK4 KLK5 KLK6 KLK7 KLK8 KLK9 KLKB1 KNG1 KRT10 KRTDAP LACRT LAD1 LAIR2 LALBA LAMA1 LAMA2 LAMA3 LAMA4 LAMA5 LAMB1 LAMB2 LAMB3 LAMB4 LAMC1 LAMC2 LAMC3 LBP LCAT LCN1 LCN10 LCN12 LCN15 LCN2 LCN6 LCN8 LCN9 LDLRAD2 LEAP2 LECT2 LEFTY1 LEFTY2 LEP LGALS1 LGALS3 LGALS3BP LGALS9 LGI1 LGI2 LGI3 LGI4 LHB LIF LILRA2 LILRA5 LIPC LIPF LIPG LIPH LIPI LIPK LIPM LIPN LOC102723407 LOC102724971 LOX LOXL1 LOXL2 LOXL3 LOXL4 LPA LPL LPO LRCOL1 LRG1 LRP8 LRRC17 LTA LTBP1 LTBP2 LTBP3 LTBP4 LTF LUM LUZP2 LY6G5B LY6G5C LY6K LY86 LY96 LYG1 LYG2 LYPD6 LYPD8 LYZ LYZL1 LYZL2 LYZL4 LYZL6 MAMDC2 MAN2B2 MANF MAPT MASP1 MASP2 MATN1 MATN2 MATN3 MATN4 MBL2 MDK MEGF6 MEP1B MEPE MET METRN METRNL METTL24 MFAP2 MFAP4 MFAP5 MFGE8 MGAT4A MGP MIA MIF MISFA MISO1 MLN MMP1 MMP10 MMP11 MMP12 MMP13 MMP16 MMP17 MMP19 MMP2 MMP20 MMP21 MMP24 MMP25 MMP26 MMP28 MMP3 MMP7 MMP8 MMP9 MMRN1 MMRN2 MPEG1 MSMB MSMP MST1 MSTN MTCL2 MUC1 MUC13 MUC16 MUC20 MUC4 MUC5AC MUC5B MUC6 MUC7 MUCL1 MXRA5 MXRA7 MYDGF MYOC MZB1 NAMPT NAPSA NAXE NBL1 NCAM1 NCAN NDNF NDP NECTIN1 NECTIN4 NELL1 NELL2 NENF NETO1 NGF NHLRC3 NICOL1 NID1 NID2 NMB NMI NMS NMU NODAL NOG NOTCH2NLA NOTCH2NLB NOTCH2NLC NOTUM NPB NPC2 NPFF NPIPB7 NPNT NPPA NPPB NPPC NPS NPTX1 NPTX2 NPVF NPW NPY NRCAM NRG1 NRG2 NRG3 NRG4 NRN1L NRP1 NRP2 NRTN NT5DC3 NTF3 NTF4 NTN1 NTN3 NTN4 NTN5 NTS NUCB1 NUCB2 NXPE3 NXPE4 NXPH1 NXPH2 NXPH3 NXPH4 OAF OBP2A OBP2B OC90 ODAPH OGN OIT3 OLFM1 OLFM2 OLFM3 OLFM4 OLFML1 OLFML2A OLFML2B OLFML3 OMD OOSP2 OOSP3 OOSP4A OOSP4B OPRPN OPTC ORM1 ORM2 OSM OSTN OTOA OTOG OTOGL OTOL1 OTOR OTOS OVCH1 OVCH2 OVGP1 OXT PAEP PAM PAMR1 PAPLN PAPPA PAPPA2 PATE1 PATE2 PATE3 PATE4 PCDH12 PCDHA1 PCDHA10 PCDHA6 PCOLCE PCOLCE2 PCSK1 PCSK1N PCSK2 PCSK5 PCSK6 PCSK9 PCYOX1L PDCD1LG2 PDGFA PDGFB PDGFC PDGFD PDGFRL PDYN PEBP4 PENK PF4 PF4V1 PGA3 PGA4 PGA5 PGC PGF PGLYRP1 PGLYRP2 PGLYRP3 PGLYRP4 PI15 PI16 PI3 PIBF1 PIGR PILRA PINLYP PIP PKDCC PLA1A PLA2G10 PLA2G12A PLA2G12B PLA2G1B PLA2G2A PLA2G2C PLA2G2D PLA2G2E PLA2G3 PLA2G5 PLA2G7 PLA2R1 PLAC1 PLAC9 PLAT PLAU PLG PLGLB1 PLGLB2 PLOD3 PLTP PM20D1 PMCH PNLIP PNLIPRP1 PNLIPRP3 PNOC PODN PODNL1 POMC PON1 PON2 PON3 POSTN PPBP PPIA PPIB PPY PRADC1 PRAP1 PRB1 PRB2 PRB3 PRB4 PRELP PRG2 PRG3 PRG4 PRH2 PRL PRLH PROC PROK1 PROK2 PROS1 PROZ PRR27 PRR4 PRSS1 PRSS12 PRSS16 PRSS2 PRSS22 PRSS23 PRSS27 PRSS3 PRSS33 PRSS35 PRSS36 PRSS37 PRSS38 PRSS48 PRSS51 PRSS53 PRSS54 PRSS57 PRSS58 PRSS8 PRTN3 PRXL2A PSAPL1 PSG1 PSG11 PSG2 PSG3 PSG4 PSG5 PSG6 PSG7 PSG8 PSG9 PSORS1C2 PSPN PTGDS PTH PTH2 PTHLH PTK7 PTN PTPRS PTPRZ1 PTX3 PTX4 PVR PXDN PYY PZP QPCT QRFP QSOX1 R3HDML RAET1G RARRES2 RBP3 RBP4 REG1A REG1B REG3A REG3G REG4 RELN REN RETN RETNLB RGMA RLN1 RLN2 RLN3 RNASE1 RNASE10 RNASE11 RNASE12 RNASE13 RNASE2 RNASE3 RNASE4 RNASE6 RNASE7 RNASE8 RNASE9 RNASET2 RNLS RNPEP RPTN RS1 RSPO1 RSPO2 RSPO3 RSPO4 RSPRY1 RTBDN S100A12 S100A13 S100A4 S100A7 S100A8 S100A9 SAA1 SAA2 SAA4 SBSN SBSPON SCG2 SCG3 SCG5 SCGB1A1 SCGB1C1 SCGB1C2 SCGB1D1 SCGB1D2 SCGB1D4 SCGB2A1 SCGB2A2 SCGB2B2 SCGB3A1 SCGB3A2 SCN1B SCPEP1 SCRG1 SCT SCUBE1 SCUBE2 SCUBE3 SDC1 SDC4 SECTM1 SELENOP SEMA3A SEMA3B SEMA3C SEMA3D SEMA3E SEMA3F SEMA3G SEMG1 SEMG2 SERPINA1 SERPINA10 SERPINA11 SERPINA12 SERPINA3 SERPINA4 SERPINA5 SERPINA6 SERPINA7 SERPINA9 SERPINB1 SERPINC1 SERPIND1 SERPINE1 SERPINE2 SERPINE3 SERPINF1 SERPINF2 SERPING1 SERPINI1 SERPINI2 SFN SFRP1 SFRP2 SFRP4 SFRP5 SFTA2 SFTPA1 SFTPA2 SFTPB SFTPC SFTPD SHBG SHE SIGLEC6 SIRPD SLAMF1 SLIT1 SLIT2 SLIT3 SLITRK1 SLPI SLURP1 SLURP2 SMIM20 SMIM31 SMOC1 SMOC2 SMPD1 SMPDL3A SMPDL3B SMR3A SMR3B SNED1 SOD3 SOFU1 SORL1 SOST SOSTDC1 SPACA3 SPACA5 SPACA5B SPACA7 SPAG11A SPAG11B SPARC SPARCL1 SPATA20 SPESP1 SPINK1 SPINK13 SPINK14 SPINK2 SPINK4 SPINK5 SPINK6 SPINK7 SPINK8 SPINK9 SPINT1 SPINT3 SPINT4 SPMIP8 SPOCK1 SPOCK2 SPOCK3 SPON1 SPON2 SPP1 SPP2 SPX SRGN SRPX SRPX2 SSC4D SSC5D SST ST6GAL1 STATH STC1 STC2 SVBP TAC1 TAC3 TAC4 TAFA1 TAFA3 TAFA4 TAFA5 TBL2 TCN1 TCN2 TECTA TECTB TEK TEX101 TF TFF1 TFF2 TFF3 TFPI TFPI2 TFRC TG TGFA TGFB1 TGFB2 TGFB3 TGFBI TGFBR3 TGM2 THBS1 THBS2 THBS3 THBS4 THEM6 THNSL2 THPO THSD4 THSD7A TIMP1 TIMP2 TIMP3 TIMP4 TINAG TINAGL1 TLL1 TLL2 TMEFF2 TMPRSS11E TMPRSS2 TMPRSS4 TNC TNF TNFAIP6 TNFRSF11B TNFRSF18 TNFRSF1A TNFRSF1B TNFRSF25 TNFRSF6B TNFSF10 TNFSF11 TNFSF12 TNFSF13 TNFSF13B TNFSF14 TNFSF15 TNN TNR TNXB TOR2A TPSAB1 TPSB2 TREM1 TREM2 TREML4 TRH TSHB TSKU TSLP TSPEAR TTC9B TTR TUFT1 TULP2 TWSG1 TXNDC16 UCMA UCN UCN2 UCN3 ULBP2 UMOD UTS2 UTS2B VASH1 VASH2 VASN VCAN VEGFA VEGFB VEGFC VEGFD VGF VIP VIT VMO1 VSTM1 VSTM2A VSTM2L VSTM4 VTN VWA1 VWA2 VWA3A VWA5B1 VWA7 VWC2 VWC2L VWCE VWDE VWF WDR25 WFDC1 WFDC10A WFDC10B WFDC11 WFDC12 WFDC13 WFDC2 WFDC3 WFDC5 WFDC6 WFDC8 WFDC9 WFIKKN1 WFIKKN2 WIF1 WNT1 WNT10A WNT10B WNT11 WNT16 WNT2 WNT2B WNT3 WNT3A WNT4 WNT5A WNT5B WNT6 WNT7A WNT7B WNT8A WNT8B WNT9A WNT9B XCL1 XCL2 XYLT1 XYLT2 ZBED3 ZG16 ZG16B ZP1 ZP2 ZP3 ZP4 ZPBP ZPBP2

Column: FEB4-13-2061-s001.xlsx-genes-ScRNA-DEGs-genes
Genes (968): ABRACL ACAA1 ACMSD ACO1 ACOT7 ACOX1 ACP5 ACSF2 ACSM2A ACSM2B ACTN4 ACTR2 ACY3 ADGRG1 ADIRF ADM AGMAT AGT AGXT2 AIG1 AK3 AK4 AKR1A1 AKR1B1 AKR1C3 AKR7A3 AKTIP ALB ALDH1B1 ALDH4A1 ALDH6A1 ALDOB AMN AMZ2 ANAPC11 ANAPC13 ANAPC16 ANGPTL3 ANKRD9 ANO10 ANPEP ANXA1 ANXA2 AOX1 AP1S1 AP2M1 APIP APLP2 APOE APOM APOO APP AQP1 ARG2 ARHGAP18 ARHGAP24 ARHGDIB ARL6IP5 ARLN ARPC1B ARPC4 ARRDC3 ASAH1 ASPDH ASS1 ATF7IP2 ATP5F1A ATP5F1B ATP5F1C ATP5F1D ATP5F1E ATP5IF1 ATP5MC1 ATP5MC2 ATP5MC3 ATP5ME ATP5MF ATP5MG ATP5MJ ATP5MK ATP5PB ATP5PD ATP5PF ATP5PO ATP6V0E1 ATP6V1B2 ATP6V1F ATP6V1G1 ATPAF1 AUH AURKAIP1 AZGP1 B2M B4GALT1 BACE2 BAG1 BANF1 BAX BBIP1 BBOX1 BCAP31 BCL7C BDH2 BEX2 BEX3 BEX4 BEX5 BHMT BHMT2 BIN1 BKGD BNIP3L BOLA1 BOLA3 BORCS7 BPHL BSG C11orf58 C12orf57 C12orf75 C19orf33 C2orf76 C8orf82 CALD1 CALM1 CALM2 CALR CANX CAPN2 CAPNS1 CAPZA2 CARHSP1 CASP4 CBR1 CCNI CCNL1 CD151 CD164 CD24 CD46 CD63 CD68 CD74 CD99 CDH6 CEBPB CETN3 CFAP68 CFDP1 CFI CHCHD10 CHCHD2 CHLSN CHMP1B CHP1 CIRBP CISD1 CKLF CKS2 CLDN2 CLDN4 CLDN7 CLEC11A CLIC4 CLTC CLTRN CLU CMC1 CMTM6 CNBP COA3 COMMD6 COMT COPS8 COPS9 COQ9 COTL1 COX11 COX17 COX20 COX4I1 COX5A COX5B COX6A1 COX6B1 COX6C COX7A1 COX7A2 COX7A2L COX7B COX7C COX8A COXFA4 COXFA4L3 CPEB4 CRIP2 CRYAB CRYM CSRP2 CST3 CSTA CTNNA1 CTNNAL1 CTSA CTSB CTSC CTSD CTSH CTSL CTSS CTSZ CTXN3 CUBN CXCL12 CXCL14 CXXC5 CYB5A CYBA CYC1 CYCS CYFIP2 CYSTM1 DAB2 DCTPP1 DDC DDX17 DDX24 DDX3X DECR1 DEMA1 DEPTOR DHRS4L2 DLD DMAC1 DMKN DNAJB1 DNAJB9 DNAJC12 DNAJC19 DNAJC4 DNAJC8 DPEP1 DPYS DSTN DUSP1 DUSP15 DUSP23 DYNLL1 DYNLT2B ECHS1 ECI1 ECI2 EDF1 EEF1A1 EEF2 EFHD1 EHHADH EID1 EIF1 EIF3H EIF3K EIF3L EIF4A2 EIF4E EIF4EBP1 EIF4EBP2 ELF3 ELOB EMP3 ENO1 ENPEP EPHX1 EPS8L2 ERH ERLN ERO1A ERP27 ERP29 ETFRF1 EXOSC7 EZR FABP1 FAH FAM151A FAM162A FAM177A1 FAM229B FAU FBP1 FBXL15 FCGRT FECH FGF7 FMC1 FMO1 FOS FOSL2 FTCD FTH1 FTL FUNDC1 FUNDC2 FUOM FXYD2 FYN GABARAPL1 GABARAPL2 GALM GATM GCHFR GGACT GGH GIPC2 GK GLO1 GLRX5 GLS GLTP GLUL GLYAT GLYATL1 GMDS GMFB GNAI1 GNAS GNG5 GNG7 GOT1 GPD1 GPR137B GPX1 GPX3 GRN GSTA1 GSTO2 GUK1 GYPC H1-2 H2AC6 H2AJ H2BC5 HAAO HADHB HAO2 HDAC1 HDDC2 HEXIM1 HGD HIBADH HIF1A HIGD1A HIGD2A HINT2 HLA-A HLA-B HLA-C HLA-DMA HLA-DPA1 HLA-DPB1 HLA-DRA HLA-DRB1 HLA-E HMGB1 HMGN1 HMGN3 HMOX1 HNRNPA1 HOXA7 HOXB2 HOXB6 HOXB7 HOXD8 HPD HPGD HPRT1 HSBP1 HSD17B11 HSD17B14 HSF1 HSP90AA1 HSP90AB1 HSP90B1 HSPA1A HSPA1B HSPA5 HSPB8 ID2 IDH1 IDH2 IER2 IFITM2 IFITM3 IFNGR2 IFT20 IFT27 IGFBP4 IL32 IMMP2L IMMT IMPA2 ISCA1 ISCU ISG15 ISOC1 ITGB1 ITGB1BP1 ITGB8 ITM2B JUN JUNB JUND KCNJ15 KCTD1 KDELR2 KHK KL KLF6 KRT10 KRT18 KRT19 KRTCAP2 KTN1 LACTB2 LAMP1 LAMP2 LAMTOR4 LAPTM4A LASP1 LCN2 LDHB LEPROT LEPROTL1 LETMD1 LGALS1 LGALS2 LGALS3 LGMN LITAF LRP10 LRP2 LRPAP1 LSM1 LY6E LYPLA1 LYRM9 LYSET MAF MAGED2 MAGEF1 MAL MAL2 MAT2A MCCD1 MCL1 MDH2 MEAF6 MGLL MGST1 MGST2 MGST3 MICOS10 MICOS13 MIDN MIEN1 MIF MIOX MMP24OS MOCS2 MORF4L1 MORN4 MPC1 MPC2 MRPL13 MRPL15 MRPL16 MRPL20 MRPL21 MRPL22 MRPL27 MRPL33 MRPL34 MRPL36 MRPL40 MRPL41 MRPL42 MRPL49 MRPL51 MRPL54 MRPS12 MRPS16 MRPS18C MRPS21 MRPS25 MRPS33 MRPS35 MRPS5 MRPS6 MRPS7 MRPS9 MSI2 MSN MSRA MSRB1 MT-ATP6 MT-CO1 MT-CO2 MT-CO3 MT-CYB MT-ND1 MT-ND2 MT-ND3 MT-ND4 MT-ND4L MT-ND5 MT-ND6 MT1E MT1F MT1G MT1H MT1X MT2A MTDH MTFR1L MTHFD2L MTLN MTRES1 MTURN MTX2 MVP MXD1 MYO6 NAA38 NAMPT NAPRT NAPSA NARS1 NAT8 NAXE NBDY NDFIP2 NDRG2 NDUFA1 NDUFA10 NDUFA11 NDUFA12 NDUFA2 NDUFA3 NDUFA5 NDUFA6 NDUFA8 NDUFAB1 NDUFAF4 NDUFAF8 NDUFB1 NDUFB10 NDUFB2 NDUFB3 NDUFB4 NDUFB5 NDUFB6 NDUFB7 NDUFB8 NDUFB9 NDUFC1 NDUFS2 NDUFS3 NDUFS4 NDUFS5 NDUFS6 NDUFS7 NDUFS8 NDUFV1 NDUFV2 NENF NFE2L2 NFU1 NHERF1 NHP2 NIPSNAP2 NIPSNAP3A NIT2 NKAIN4 NME4 NOX4 NPC2 NPL NQO1 NQO2 NT5C3B NTN4 NUCB1 NUCKS1 NUDT14 NUDT4 NUPR1 OAZ2 OCIAD2 OPTN OSBPL9 OST4 OXCT1 P4HB PAH PANK1 PARK7 PARL PAXX PBLD PCBP1 PCNP PCP4 PCSK1N PDHA1 PDHB PDIA3 PDIA6 PDLIM1 PDLIM2 PDLIM4 PDLIM5 PDXK PDZK1 PDZK1IP1 PEBP1 PEPD PEX2 PFDN2 PFN2 PGAM1 PGRMC1 PHPT1 PICALM PIGR PIPOX PKM PLAAT3 PLAAT4 PLG PLIN2 PMF1 PMVK PNKD PNRC2 POLDIP2 POLR2K POLR2L POLR3GL PPA1 PPCS PPDPF PPIA PPIB PPM1K PPP1R15A PPP1R1A PPP2R5A PRAP1 PRDX1 PRDX2 PRDX3 PRDX5 PRDX6 PRNP PRODH2 PRR13 PRR15L PSAP PSAT1 PSENEN PSMB9 PSME3IP1 PTMA PTS PYURF QDPR QPRT RAB11FIP3 RAB25 RAB29 RAB2A RABAC1 RACK1 RALYL RANBP1 RASSF4 RBP5 RCAN1 REEP5 RENBP RER1 RETREG1 RHEB RHOB RHOC RIDA RIOK3 RNF10 RNF186 RNF213 RNF40 RPL10 RPL10A RPL11 RPL12 RPL14 RPL15 RPL19 RPL21 RPL22 RPL23A RPL24 RPL26 RPL27A RPL3 RPL31 RPL34 RPL35 RPL35A RPL36 RPL36AL RPL37A RPL4 RPL41 RPL5 RPL6 RPL7 RPL7A RPL8 RPL9 RPLP0 RPN1 RPS12 RPS13 RPS14 RPS18 RPS2 RPS23 RPS24 RPS25 RPS27L RPS3 RPS3A RPS4X RPS6 RPS8 RRAGD RRAS2 RSRP1 RTF2 RTL8C RTN4 RTRAF RWDD1 S100A1 S100A10 S100A2 S100A6 S100A8 S100A9 SARAF SAT1 SCOC SDC4 SDF2L1 SDHC SDHD SDR39U1 SEC14L1 SEC61B SELENOH SELENOM SELENOP SELENOW SEM1 SERF2 SERPINA1 SERPINE2 SET SF3B6 SGK1 SH3BGRL SH3BGRL3 SHMT1 SIGIRR SINHCAF SKP1 SLC13A1 SLC13A3 SLC16A4 SLC16A9 SLC17A3 SLC22A12 SLC22A6 SLC22A8 SLC25A3 SLC25A33 SLC25A39 SLC25A4 SLC25A5 SLC25A6 SLC27A2 SLC34A1 SLC37A4 SLC39A5 SLC3A1 SLC3A2 SLC4A4 SLC5A12 SLC5A2 SLC67A1 SLC6A13 SLC7A7 SLC7A8 SLIRP SMCO4 SMDT1 SMIM22 SMIM24 SMIM30 SMIM32 SMS SNCG SNRNP25 SNRPD2 SNRPE SNRPN SNU13 SNX10 SNX3 SOD2 SORD SPAG7 SPATS2L SPCS3 SPINT1 SPINT2 SPP1 SPRR3 SPRY1 SRGN SRI SRP14 SRP9 SRSF8 SRSF9 SSR1 SSR4 STAP2 STARD10 STAT3 STOM STXBP2 SUB1 SUCLA2 SULT1A1 SUMO2 SURF2 SVIP SYNJ2BP TACC1 TAGLN2 TAX1BP1 TBCA TCEAL3 TCEAL4 TCEAL9 TCN2 TDP2 TECR TGOLN2 THAP4 THY1 TIMP1 TINAG TINAGL1 TKT TM7SF3 TM9SF2 TMA7 TMBIM1 TMBIM4 TMBIM6 TMCO1 TMED9 TMEM106B TMEM141 TMEM14B TMEM165 TMEM176A TMEM176B TMEM205 TMEM213 TMEM230 TMEM263 TMEM50A TMEM54 TMEM59 TMSB10 TMSB4X TNFRSF1A TNFSF10 TOMM7 TPD52 TPD52L1 TPI1 TPM4 TPT1 TRIM2 TSC22D1 TSC22D3 TSC22D4 TSPAN1 TSPAN12 TSPO TSR2 TST TSTD1 TTC3 TUBB2A TXN TXN2 TXNIP TXNL4A TYMP TYROBP UBAC1 UBE2R2 UBL5 UBR4 UCHL1 UFC1 UGCG UGT2A3 UGT2B7 UQCC2 UQCR10 UQCR11 UQCRB UQCRC2 UQCRFS1 UQCRH USH1C USP2 VAMP2 VAMP5 VAPA VAV3 VBP1 VCAM1 VDAC1 VDAC2 VDAC3 VIM VKORC1 VMP1 WHR1 WNK1 XPA YBX1 YBX3 YWHAE YWHAQ ZBED11 ZFP36 ZFP36L1 ZNF32 ZNF385B ZNF44

Column: FEB4-13-2061-s001.xlsx-EP-Genes-gene
Genes (64): ADGRG1 ADM AGT ALB AMN ANGPTL3 ANXA1 ANXA2 APOE APOM APOO APP AZGP1 B2M CFI CKLF CLEC11A CLU CST3 CTSB CTSD CXCL12 CXCL14 DMKN FGF7 GPX3 GRN HLA-E HMGB1 IGFBP4 IL32 ITM2B KL KRT10 LCN2 LGALS1 LGALS3 MIF NAMPT NAPSA NAXE NENF NPC2 NUCB1 PCSK1N PIGR PLG PPIA PPIB S100A8 S100A9 SDC4 SELENOP SERPINA1 SERPINE2 SPINT1 SPP1 SRGN TCN2 TIMP1 TINAG TINAGL1 TNFRSF1A TNFSF10

Column: FEB4-13-2061-s001.xlsx-MOCDE_AND_Degree_AND_MCC-MOCDE_AND_Degree_AND_MCC
Genes (6): ALB APOE CLU CST3 SERPINA1 SPP1
